Paper: PMC5833726
Gene lists read by software from the paper's tables and supplementary files (Rummagene). Names were converted to human gene symbols, whatever the organism studied; row order is not kept.

Column: 41419_2018_262_MOESM8_ESM.docx-3-Primers
Caption: publicly available databases, we identified several miRNAs that might function as upstream regulators of STK**1**  Supplementary tables
Genes (6): GAPDH SNAI1 SNAI2 STK17B TWIST1 ZEB1
